Paper: PMC2829540
Source: Rummagene, which extracts columns of genes from supplementary tables. Genes are given as human symbols even where the study used another organism, and not in the table's order.

Column: 1742-2094-7-10.nxml--Acronyms
Caption: The discovery of the first chemokine receptors on platelets around 199**5**  Platelet chemokines and receptorsPlatelet Chemokine ReceptorsCCR1CCR3CCR4CXCR4CX3CR1(Those which are disputed are not shown)
Genes (9): SELP, PPBP, IGF1, CDH5, HRG, KNG1, EGF, QPCT, CD36

Column: 1742-2094-7-10.nxml--Platelet_Chemokines_and_Receptors
Genes (10): CCL2, CCL3, CXCL1, CXCL5, PF4, CCL17, PF4V1, CXCL12, CCL5, CXCL8

Column: 1742-2094-7-10.nxml--Unnamed_3
Genes (5): CX3CR1, CCR4, CXCR4, CCR1, CCR3
